Gene lists read by software from the paper's tables and supplementary files (Rummagene). Names were converted to human gene symbols, whatever the organism studied; row order is not kept.

Genes (13): BBS9, C12orf57, C2, C3, C4A, C5, C6, C7, C9, NUCLEOLIN, PLAC8, SUPT20H, TBL1XR1
Column: main.nxml--Unnamed_0
Caption: The direct and total relation matrixes of the criteria is shown in Table 7, **Table 8**  Total interrelationship matrix of criteriaC1C2C3C4C5C6C7C8C9C10C11C12C13C14C15C16C17C18C19C20C21C22C23C24R

Genes (6): C2, C3, C4A, C5, C6, C7
Column: mmc1.docx-4-Unnamed_0
Caption: Multimedia component 1

Paper: PMC9937901
